Paper: PMC8663782 (part 3 of 13)
Source: Rummagene, which extracts columns of genes from supplementary tables. Genes are given as human symbols even where the study used another organism, and not in the table's order.

Column: jciinsight-6-152288-s100.xlsx-macro_CvH-Supplemental_File_4_Balanced_Group_Differential_Expression_with_Gene_Ontology
Caption: Supplemental data set 4
Genes (301): S100A9, JUP, ABAT, PLPP3, YPEL3, ARHGAP45, MYO1F, CREG1, GNG10, ZMIZ1, CLMN, MXD1, DNASE1L1, FYB1, RPL11, MARCKSL1, CD300E, ATF4, FPR1, FFAR2, TMEM170B, DIDO1, RPS14, SPP1, CD4, PICALM, LRRK2, CDK9, SMCHD1, TESC, RPL4, PABPC1, HLA-DRB5, ID1, FTL, POU2F2, MS4A4A, RPL29, SNAI1, MT-CO3, LRG1, SERP1, PRKRIP1, RASSF5, MBOAT7, PFKFB3, SCIMP, CDH23, PLAU, JAML, P2RY8, GM2A, MT-CYB, FCN1, BHLHE40, RUNX3, RPN2, MT-ND2, RILPL2, RHOG, CDKN2D, S1PR3, MT-ND1, CSTB, CSNK1G2, PECAM1, KMT2D, ITM2B, LRP12, MMP12, CTSD, IFIT2, USP3, LHFPL2, TES, DSC2, HCAR3, EFHD2, MT-CO1, MT-ND5, CD82, GPNMB, HNRNPM, CPPED1, MPEG1, EHD1, INAFM2, SRGN, SLC39A8, SSH2, CD55, IRS2, SERPINB9, SEC14L1, RPL9, DGAT2, H3-3A, VASP, KLF4, ZCCHC8, CPVL, TLE4, SKI, SEMA6B, MMP19, CALU, MT-ATP6, FABP5, CCR2, MEFV, MT2A, TMC8, RPL18, IFI27, LGALS2, LIMK2, PLA2G7, MLLT1, UBL3, AMPD2, RASSF2, NBEAL2, LYZ, LST1, NAMPT, RGS19, MTHFR, S100A4, LYL1, MAP3K2, TRIM8, GADD45G, BCL3, SMAD7, PIK3CD, PRAM1, CLEC7A, PDCD4, HAPSTR1, MAP3K3, MT-ND4, COTL1, C1QB, PLXNB2, PHACTR1, CTDSP1, ZNF791, ID2, TGIF1, FCAR, LILRA1, ESRRA, C1QC, VCAN, IVNS1ABP, FOXO3, LGMN, DDX3X, WDFY3, PHC2, VSIR, MAP3K1, NOP53, LAT2, LPL, CYBA, CTSL, SLC43A2, CD1D, CD93, IER2, NR4A2, PTPRC, SERPINA1, MNDA, AKAP8L, FOSB, RPL10, MT-ND4L, AIF1, ZFAND3, GNB2, CIRBP, TNFRSF10B, HCAR2, LILRB1, NRARP, CCL8, RPS4X, CTSS, NR4A1, IDS, PXN, ITGB2, JMJD1C, TACC3, ARRB2, HCK, CLIC1, CST3, FPR2, SLC12A9, ALOX5, SLC38A2, ZYX, ANKRD11, ELK3, LIPA, EMP1, MYOF, SORL1, SH3KBP1, LDHA, DENND3, TNFRSF1B, HRH2, GADD45B, CD48, TNRC18, RBM3, LGALS3BP, CD276, IER3, DDX60, GMFG, LMO2, ZC3H7A, CORO1A, ADGRE2, PPIF, SLC25A37, LILRA2, RARA, DHX36, DDIT4, NAIP, WAS, PTP4A2, EIF1, GLIPR1, CHD1, SIRPB1, MGLL, IFITM2, NOTCH1, ICOSLG, LGALS3, SNRK, GNA15, ANXA2, NLRP1, SNX20, FOS, JUNB, TPT1, PTPRE, BOD1L1, MIS18BP1, CD302, FES, ZFP36, CXCR4, CFP, PBRM1, SASH3, DNAJC25-GNG10, PREX1, LAPTM5, SKIL, ISG15, ARL4D, CSRNP1, HLA-C, BRD2, PSME1, MYLIP, FCGR2A, WAC, GABARAPL1, SLC12A6, NR1H3, SCAF11, RSAD2, JMJD6, SULF2, RAB24, RGS2, GRB2, NLRP12, RYBP, PITPNM1, RNF141, UBA52, UBALD2, IFIT1, CTSB, IRF2BP2, LSP1, NDUFB10, ICAM3, LILRB2

Column: jciinsight-6-152288-s100.xlsx-macro_FvH-Supplemental_File_4_Balanced_Group_Differential_Expression_with_Gene_Ontology
Caption: Supplemental data set 4
Genes (268): RPS4X, KCNK6, CHD2, ASPSCR1, TNFRSF10B, NRARP, IFI6, RPLP1, MYO1F, ZFP91, RPS8, TGIF1, HSD3B7, EEF1B2, LHFPL2, IFIT5, RPS18, H3-3A, RPS21, SLC12A9, PLPP3, RPLP2, LRG1, RPL17, PABPC1, CTSB, IER3, IFI44L, NOTCH1, PBRM1, TPT1, DDIT4, BCL3, CTSD, ADK, CLIP4, NFKB2, ARL4D, HLA-A, ACOD1, DUSP2, SERPING1, CSTB, COTL1, TRIM8, NAP1L1, MSR1, MT-ATP6, LSP1, TFEC, TMSB10, IFIT2, REL, HCK, CDKN2D, RPL23, RPS9, MS4A7, SPEN, NDUFV2, ACP2, P2RX4, SCIMP, CXCL5, SNAI1, UBA52, MT-CYB, PARP9, NLRP12, HCAR3, RPS2, IFITM3, CD55, RPL29, MX1, RPS10-NUDT3, EMP1, LILRB1, DSC2, RPL34, VASH1, RPS6, MIDEAS, HERC5, EHBP1L1, NPL, MPP1, MGLL, TPM4, MX2, LYZ, PDK4, RPL6, MROH7, RPS11, GATAD2A, IER5, RPS24, RASSF5, MT-ND1, ICOSLG, RPL13A, JUNB, F13A1, ACSF3, NR4A1, MT-ND5, IL1B, FTL, EPSTI1, VASP, SERPINB1, OAS2, SDC2, RPL22, GPNMB, RPS14, CD164, ITGB1, RIGI, MKNK2, ORAI2, ISG15, GBP1, NFKBIZ, RPLP0, IDO1, RSAD2, FOS, PPP1R15A, TIGD5, SPINT2, CD4, GADD45B, TAMALIN, MAP3K3, IFI27, HRH2, RPL5, MT-CO1, RPS7, LGMN, SEMA6B, PIP5K1B, MT-ND3, LGALS3BP, EIF4B, RRAD, ID2, IRF4, MT-ND2, TRABD, FPR1, EEF2, CCL8, RPL30, IRF2BP2, P2RY8, NR4A2, NR1H3, CPVL, RASSF2, TNFSF10, LPXN, NT5C3A, P2RY1, S100B, BACH1, ANKRD42, DNASE1L1, MT-ND4, CPPED1, MLLT1, RPL9, CXCL11, RPS27, PDE4B, CAMK2G, RPS5, STOM, IFIH1, ROGDI, FOSB, SULF2, RPL10, CTSV, MMP19, SPART, RPL17-C18orf32, GNA15, PRDM1, IFIT3, OASL, SAMD9, CTDSP1, FABP5, IFIT1, JAML, CTSL, SBNO2, CCL7, TACC3, PPARG, SERPINB9, CREG1, PSMD14, SLC43A2, PLCB2, RGS2, DDX60, AMPD2, NFKBIA, PDCD6IP, MS4A4A, NRP1, ETV3, CD163, BHLHE40, ID1, CSRNP1, MARCKSL1, STK16, ANXA5, NOP53, MYOF, ZFP36, RPS23, PLIN2, ZCCHC24, SAMD9L, RACK1, ICAM1, GADD45G, EHD1, RPL11, CFP, RUNX3, IFITM1, LST1, CCL2, RPL13, ASB8, GSTO1, ATP13A2, CCR5, RNASET2, FYN, GRB2, ZMIZ1, TNFAIP3, SF3A3, RPS3, ANXA2, KLF4, OSM, OAS3, GGA2, IRS2, RPS12, FN1, RPS3A, JAK3, RGS19, PEF1, RPL4, CST3, IER2, RPL35A

Column: jciinsight-6-152288-s100.xlsx-macro_CvF-Supplemental_File_4_Balanced_Group_Differential_Expression_with_Gene_Ontology
Caption: Supplemental data set 4
Genes (376): PTGER4, CD83, ADIPOR1, DGAT2, RGS1, MEFV, C9orf72, RFTN1, PGS1, MYD88, TOM1, HLA-DRB5, CCL3, DNAH17, LYZ, H3-3B, HNRNPC, MGST2, RLF, TNF, FTH1, SERINC1, ALDH2, TLE3, APOBEC3B, PARP14, PARP1, EEF1B2, MXD1, KIF11, VDR, APOE, CFP, ARL5B, PNP, IFIT1, INHBA, SASH1, PNRC2, GGH, HLA-E, FCGR3B, OAS3, MAP3K2, SDCBP, MAFB, CD82, SLC25A37, CSNK1A1, SERPINB2, SAT1, MAP3K7CL, CD164, FCN1, ACTN1, LGMN, A2M, FYB1, PHLDA1, ASAP2, TREM1, ISG15, HBB, TUT7, CD1D, MX2, IFIT2, ARRB2, GBP5, GMFG, THEMIS2, CDK9, STK24, TOMM34, MGLL, SELL, HLA-DQA2, MT-CO1, RPS21, CCL3L3, GLUL, FCGR2A, NRIP3, MSH2, CASP4, RAB8B, ANXA5, AQP9, STK10, CIRBP, SPSB2, SLC40A1, SLC11A1, RSRP1, ZBP1, RCOR1, ARHGEF3, NABP1, RPS26, TMEM170B, TNFSF18, SFT2D1, OAS2, DENND5A, SERPING1, TK1, SGMS1, KCTD12, GABARAP, MELK, IFITM3, IQSEC1, GIMAP4, VMO1, PTPRC, ACOD1, CCR1, LILRB2, LGALS2, MMP7, NPM1, SH3BGRL3, FCAR, RPS8, TBC1D4, TMEM273, REL, GBP1, SERPINA1, SIRPB1, CKAP4, MCUB, SHCBP1, CPD, IRAK3, SLC6A6, RPL7, CDH23, PPBP, QSOX1, ZBTB10, NAMPT, CALCOCO2, CASP5, PFKFB3, SLA, ELF1, S1PR3, NCF2, HLA-DQB1, GAPDH, CEP55, CXCR4, GLIPR1, RPL18A, BZW1, TNFAIP3, HSP90B1, KLF6, MEGF9, CXCL11, SRP72, BEST1, IRF7, CKS1B, RIN2, GCH1, H4C3, ZNF710, IL7R, CDC50A, BACH1, LILRB1, TNFSF10, NIPBL, MX1, RNF213, SLC38A2, CATIP, F13A1, PLAUR, LCP1, CD53, CTSZ, IL1RN, NFKB1, FCER1G, ZBTB35, PLIN2, NIT2, FOS, MREG, ADGRE2, SUPT20H, KCNJ15, CLMN, RCAN1, DDX60L, LAPTM5, H3-3A, CCL13, BIRC3, RIGI, B2M, MMP12, FILIP1L, CXCL5, CLEC12A, TRIM22, FPR1, ANKRD36B, SDC2, RESF1, LCP2, CCL4, PTPRE, RSAD2, SLC12A6, RRM2, MS4A1, NFKBIA, CDT1, OASL, CLIC1, CXCL10, CSGALNACT2, PPP1R3B, CEBPB, IL1R1, APOBEC3A, RPL7A, TSR1, RPL13, XAF1, HIF1A, CLEC7A, STMN1, TIMP1, NFKBIZ, CHKB, NLRP1, KDM7A, VARS2, BCL2A1, HPSE, TNFRSF1B, SAMSN1, CASP1, RPSA, SELENOS, SP100, RPL13A, CHEK2, LILRA5, CD300C, TMEM140, FCGR2C, MKI67, NT5C3A, PMAIP1, H1-10, TYMS, H1-5, ISG20, CD84, SMCHD1, PCBP1, TRANK1, ITM2B, DIDO1, ALDH16A1, NT5E, USP25, APLP2, HLA-B, HLA-C, HERC5, SLC38A1, PPP1CB, PECAM1, GNPTAB, SAMD9, SSH2, TOP2A, MNDA, KCNJ2, HCAR3, FLNB, NOTCH2, MYL12B, CCRL2, LMBRD1, FCGR3A, TXNIP, CCR7, RPN2, SAMD8, PTPRA, CD276, CHIT1, CD300E, PLAC8, PHAF1, PDK4, PCLAF, WAS, IRAK1, TPD52L2, C1QC, SRGN, PTGS2, VCAN, CCR2, RPL41, CCL17, ELK3, ICAM1, TFPI, TPCN2, TKTL1, LIPN, NAIP, IL1B, RFLNB, MPEG1, TMPO, ABHD5, DUSP2, SKIL, C3, PPIA, WIPF1, H1-3, FAU, OLR1, ANPEP, XRN1, SPPL2A, WSB1, SPRED1, CCL2, ZNF207, HERPUD2, TLR2, GM2A, MYL12A, CCL4L2, IFITM2, LEPROT, RARA, LSM10, C1QB, OGFRL1, BRK1, PICALM, PPIF, CTSS, CEP170, DMXL2, SAMD9L, TMEM158, VMP1, LILRA2, IFITM1, CD93, PID1, MRPS28, POLQ, FFAR2, CXCL9, IFIT3, POFUT2, TTYH2, ARK2N, WDR26, FPR2

Column: jciinsight-6-152288-s100.xlsx-epithelial_FvH-Supplemental_File_4_Balanced_Group_Differential_Expression_with_Gene_Ontology
Caption: Supplemental data set 4
Genes (1224): MARCHF3, EIPR1, TNFRSF1B, KRT17, COPB2, CCNG2, PI3, TCTA, RPS9, XBP1, BPIFA1, RIPK2, FOXC1, ITGA2, TGFA, NCOA7, SLC44A5, PRSS27, FGFBP1, FSBP, STRBP, BCAR3, ZNF426, C11orf68, EIF4G2, ETS1, UBE2H, HLA-A, GLI3, MYL6, H2AC6, DLG3, GAN, DUSP6, CLDN3, PRSS3, CAPNS1, PUDP, NDUFB7, H1-0, NRP1, SQSTM1, S100A2, CDS1, CST3, SPRR2F, CSDE1, EEIG2, CARHSP1, ABAT, RTF1, USP36, MANF, GSKIP, TSPAN14, COX6B1, SPSB3, TIMM44, OASL, S100P, EVI2B, ZSCAN9, ALAS1, ING2, KLK7, HSPB8, ASPRV1, DGKA, CNN3, GRB2, SLC6A14, ENPP4, GNA13, SCAND1, ERLEC1, SLC44A4, CD59, EPHB3, ISG15, DSG2, CABLES1, PTPRC, IK, GULP1, CYTIP, CDH26, SPDEF, NOS2, DNAJB6, PODXL, EHD1, EMC3, SREK1IP1, MOB2, ITGB7, FURIN, SLC26A4, S100A12, LMO2, SQLE, IFITM3, FNIP1, RTKN2, GABRQ, FOS, RPS5, ZFY, PRDM1, GATA6, OAT, TMPRSS4, TNNC2, CTR9, BCAP31, RABGGTB, KCND3, MARK2, BATF2, SLC9A9, PDZK1IP1, UPK3BL1, RNF19A, KPNA5, SLC7A5, ZFAND2A, PLPP3, RPS27L, CBR1, RPL9, RPS12, CDH3, MIER3, ZMYM6, TFCP2L1, CCDC28A, ISG20, EHMT2, GCLC, RPL4, PICALM, BIRC3, COL6A6, CYSRT1, DAD1, TMED3, SLC2A3, ATAT1, LAPTM5, B3GNT7, RPS15A, CIART, ITPKA, DERL1, RANGAP1, DIAPH1, SQOR, CFAP184, ATP2B4, TRIP12, HOPX, SLURP1, KDM5D, TLCD2, AP3D1, ABCC3, TGM5, CRIP2, TOMM6, IFIT3, PAX9, KLK11, JPH1, APOL6, KCNMB4, AFDN, DBNL, GCNT3, CRIP1, AGPAT5, ANKRD33B, STEAP1, UBA52, SAT1, CTSB, UAP1, SERPINB1, TGM1, ZNF844, IDI1, KRT8, GRN, HPSE, SLAMF7, SLC39A8, ALDOA, SOX4, TMEM40, NDRG2, CYTH2, SOX8, TMC5, GALNT13, AMOTL1, CALM2, CRABP2, CXCL6, USO1, SPRR2D, PKP3, STX3, SORT1, IPO7, EHF, POLR2A, COX5B, XPNPEP3, GNAI1, ARHGAP32, HLA-DQA1, CUL3, KDM6B, RHBDD1, PSCA, RNASE1, AQP9, EIF1AY, ACTN2, EPHX3, HYAL1, CYSTM1, CYP27C1, SLURP2, ATP1B1, SOX13, HSP90B1, GADD45A, RPS4Y1, EPG5, CT83, BTBD9, IFI27, SPRY2, TMEM41A, SEMA4A, SDR16C5, VSIG10, HSPB1, RAB24, SLC15A1, CFL2, FHL2, NDEL1, FBP1, CTNNA1, FNDC4, GADD45B, METTL9, ACAP2, FTL, FBXO9, CPM, RBM47, WARS1, ICAM4, BHLHE41, CDC37, SERPINB4, SPINK5, EEF1G, DUSP4, ARID5A, PROK2, S100A9, EIF4G1, APBB1IP, NEK3, NOP14, NACA, MUC22, DOC2B, PAQR8, COG6, PKM, BCAP29, RRAGC, HCLS1, LMO4, VTCN1, PLIN3, B4GALT5, FCGR3B, TMSB10, EEF1B2, AP3B1, PLBD1, APOBEC3B, UBE2K, ACER3, RPL35A, ZNF556, EGR4, SLC5A1, FABP5, DDX60L, GK, RHCG, STAM, AKR1B1, GOLGA2, SPRR2A, ARL3, NRARP, ABHD2, GALNT12, CPE, BAIAP2L1, CAPN5, RPL18, SPECC1, EIF4EBP2, GRK2, CNDP2, BTG2, HRH1, CNGA1, KRT19, C1orf116, DEFB4A, SFT2D2, MARK3, GPAT3, GAK, POLB, PARP12, SYNE2, ZDHHC4, FASN, CST6, GLIPR2, PRDX5, STK38L, NR1D2, CAVIN2, RPL30, LPIN1, BICD2, NOTCH1, SETX, ISY1-RAB43, SC5D, IVL, HEBP2, N4BP1, ZNF91, SUPV3L1, LYPD5, MUC13, GADD45G, KLK10, ICAM1, HBB, SOX15, TTC9, GJB2, GALNT1, C11orf96, GTF2F1, PTPN13, VAMP8, BTG1, LCN2, MRPS7, TPO, ELL, IFIT2, PSMB8, GPI, RCOR1, GPSM2, MUC16, EMP1, RNF144B, ZNF706, CDC42EP1, HDGF, LGALS3BP, SPG11, QSOX1, CYB5R1, RARRES2, TGIF1, HES2, TIPARP, DGAT1, STAT1, DDX3X, AURKAIP1, NRDC, WFDC2, IFI44, KATNBL1, PRKAA1, RDH10, SNRNP25, FZR1, LYPD3, ST3GAL4, NET1, C12orf57, STK24, NDUFA13, ZNF527, PLAU, SH3BGRL3, CCL20, POLR2M, CHD4, PTAR1, NCF1, ANKRD10, IFIT5, CLEC2B, UGP2, PLEKHH1, SMC2, SH3RF2, PHF23, CLTRN, FAM13A, ST3GAL1, MAL2, ZNF83, RAB37, HLA-F, DNTTIP1, MESP1, KRT13, RPS8, XDH, JAK1, MTPN, C9orf152, USP18, LAD1, TINCR, ACTR1A, PPIF, FAR1, TUFM, IRF7, SIRT1, CALML3, OS9, TNIP3, IER5L, IRF2BP2, CAB39L, SPRR3, C3orf52, KLK13, UBE2J2, UNC13D, HS3ST1, SH3PXD2A, STT3B, CEBPB, TMF1, CAPZB, BCL2L13, FBXL19, CTNNBIP1, B2M, PSMD2, CD55, VNN2, RNASE7, IL19, FEM1B, UQCR11, USP9Y, GBP1, SNRPA1, ALKAL1, NEURL3, EVPL, RPL13A, ADA, CALD1, GALNT3, UFD1, CEACAM5, SPRR2E, MT-ND2, ASAP3, CPNE3, UBL5, RTP4, ZDHHC7, RGL2, NQO1, RPL24, OVOL1, CFL1, PRSS23, CALU, PPL, SPCS2, C6orf132, ADH7, TLE2, FKBP2, MAGI3, NTAN1, CSTA, ASRGL1, HLA-DPA1, EHBP1L1, EYA1, TMEM80, RAB29, VGF, AEN, FEM1C, PCNA, TAP1, CASK, USP9X, ACAA1, ADGRE5, IFI6, TRIM21, BICDL2, AP2M1, PLAAT2, CD74, AGA, KRT16, HTATIP2, SYTL2, ARL14, ALKBH2, SFN, MX1, HMGCR, DDIT3, LRG1, PUM3, SLC25A3, GFOD2, KCNK6, VSIG10L, IARS1, LMTK2, DNAJB1, CERS3, IFNAR1, SLC19A2, PLAAT4, FIZ1, GNPNAT1, NEDD4L, PALS1, EFEMP1, SLC1A5, MAN1A2, MUCL1, SERPINA3, FAM78B, CYB561, CAP1, PREB, PPP6R1, TMC6, RACK1, RPS4X, YTHDF2, CTSD, PPIL1, ERV3-1, GABARAP, UBE2L6, NFAT5, PRIMPOL, NRBP1, APOL3, TUBA1C, EIF4A2, STAT3, KRT14, LCP1, HDAC9, G0S2, CCDC186, TPRG1L, MMP12, RNF213, CCT6B, SCAF8, ADAR, BCAT1, BBC3, FBXO34, RPL31, SERPINB3, MUC20, CTNND1, VIM, SLC60A1, MXD1, CSNK1G2, TSPAN6, RPS10-NUDT3, PLEKHH3, UQCRH, GABBR1, UACA, CDV3, GCHFR, ACTG1, RPL39, SACK1A, UBD, UBIAD1, DDX46, EEF1D, LYN, XPA, AHR, MACROH2A1, ETV7, SLC17A5, SLC3A2, LYNX1, PBRM1, TMPRSS11E, TMEM150A, SAA1, DDIT4L, SLC9A2, ABLIM3, BLOC1S2, RHOU, HLA-DRB5, GPX1, RPL18A, TMEM140, POLR1F, TMEM59, NDUFA6, HBEGF, GAPDH, CLCN3, GPR183, GRK4, PMAIP1, RPS19, BCL2L1, ABL2, ACTB, KLK5, ZNF554, ABCG1, IGFBP3, CIB1, SERPINB13, ZNF750, BEAN1, SLC2A6, PAEP, PSENEN, ZBTB10, RRBP1, SPRR1B, TNFRSF6B, TUBA8, RALB, MORF4L1, MAL, STAU2, TEF, AGFG2, TSPAN3, TMPRSS11D, CAPN1, AK3, RTEL1, STK17A, SDCBP2, RAB11FIP1, KLF11, LBH, ZEB2, PRELID1, MMP10, APP, IRF9, NQO2, S100A8, GABRE, TRMT44, OTUD1, FMNL1, CLEC2D, GLTP, NDUFA11, WTAP, EREG, KLHDC10, CD24, PIK3CG, RTCB, DIO3, CD53, MALT1, MICU1, PTEN, CSNK2B, RBBP7, SRSF10, RNASET2, DKK4, UBL3, NDST1, RPL6, DDX3Y, OXLD1, ELOVL5, LRP10, ABLIM1, UBXN6, ELOVL6, GIPC1, TSHZ2, SYAP1, FERMT2, LMO7, S100A7, NMT2, FMO3, CDR2, SLC20A1, ZNF292, RPS20, RPL13, IFIT1, GOLGB1, TAC1, CCNI, NIBAN2, CLTB, B3GNT3, RPN2, NOLC1, COX4I1, PABPC1, ACTR3, FUT3, UQCRQ, KRT23, CFD, PTPN6, KRT5, CALM1, TNK1, THSD4, CDK10, COMP, RPLP0, ZNF275, ETHE1, SPRR2G, HUS1, FPR1, KIAA0513, STING1, ATF3, PPM1G, COX8A, ANXA2, WDFY1, CAPS, UFC1, SEC14L2, PLEKHA4, GPR107, ANO8, P4HB, CLIP1, ADNP2, PAFAH1B1, PEA15, RAB10, APLP2, RBBP6, IL32, GPX3, HBS1L, ZNF107, LY6D, HLA-DRB1, TMPRSS11A, COXFA4L3, DDX21, DHX15, PDCD6, XRCC5, TAX1BP1, CMYA5, AZGP1, STIM1, S100A7A, PCDH1, HERC4, KIF13B, TNFAIP3, NR1D1, HOOK3, DNAJC5, MDM4, RPL27, PLA2G4C, PELI1, COL14A1, AMFR, CSNK1E, ATP6V1G1, CD46, KLK6, RAC1, H2AJ, CTSC, PRSS22, DAAM1, TTC5, NTS, DSG3, ZFAND1, CD300LF, IFIH1, SLK, CAPN2, GPD1L, H1-10, UTY, MIMS1, RIGI, DUOX1, ERBB3, TPP1, SLC25A38, EXOC6B, RPL35, APC, DUSP1, ALDH1A1, FBXO28, CARD10, LIPG, RPS24, PLAT, DCUN1D3, XAF1, GNB2, WDR75, WASF2, CYP2F1, RSAD2, DRAM1, SBSN, CAPN14, C9orf78, TPT1, RPLP1, HMGA1, RIC8B, KMO, SERP1, EIF2AK2, SPRR2B, RELL2, IL2RG, NLRC5, EPSTI1, FMO2, NUCLEOLIN, ARRDC2, ADH1C, ATP12A, NCCRP1, TRAM1, ZDHHC21, LRRFIP1, DDX39A, RPS6KA2, FUT6, TMEM45B, MYO5B, CD63, VWA1, PPP2R2C, LRRN1, MAP4K4, FCGBP, JUN, TRIM22, HBP1, ELP5, SCEL, SETD3, CEP135, SLC26A6, IFI35, PRPSAP1, UBC, BLVRB, VWF, MRPS24, TET2, SLC34A2, PUS7L, TRIM24, HINT1, NDUFB4, GPRC5A, IQGAP1, PSMG1, CLCA4, PERP, HDAC2, CLIC3, HMGCS1, RPL34, CD164L2, VNN1, IFITM10, TNKS2, SLC25A32, LAMA4, MAN1A1, TCN1, GLRX, ACBD3, ZNF117, MT-ND4, S100A10, CDH23, ZNF148, CSTB, CD9, KRT7, CES2, NCEH1, POLD4, TPM4, SEMA3A, USP7, PROM2, DBNDD2, SESTD1, FDX1, CCDC80, GSR, RPS14, CBLN3, RAB11A, CLPX, RPL37A, FNBP1L, MAPKAPK2, DDX60, PPDPF, DSP, ATOSB, KRT6A, ARF6, SMIM29, ZFP36, ACOX1, LRBA, ARRDC3, H1-3, S100A11, FERMT1, SCNN1A, AIDA, TPRG1, ZNF555, MYC, SPIRE1, FFAR2, RALBP1, ST6GAL1, PHLDA2, BAD, AHCY, BST2, ATG4A, ODC1, GTF3C2, HLA-DRA, SRP72, DIO2, MACF1, PTPN11, TCP11L2, PARM1, SRGN, SAMD9, SH3KBP1, TMED9, CNFN, KLK8, OPA1, MTNR1A, PARP14, PDAP1, RAB11FIP5, PSMD7, VMO1, CDC42EP2, SDC1, SOCS3, SLCO3A1, CCDC71L, ACTR2, SHISA5, AK1, SLC12A7, FKBP1B, EGR1, DNAH12, KLF6, CAST, RPS3A, CYP4B1, SLC39A7, EIF6, MYO6, SPINK7, S100A16, RPL29, NAP1L4, RARB, ELOB, HNRNPH3, C3AR1, APOL1, COPA, LAP3, S100A6, CANX, ZNF668, RPL19, COPS6, DMKN, BTN2A2, YWHAB, EHD4, IL1A, CYP2B6, GNA15, MX2, PTPA, SH3PXD2B, LIPH, SMC4, ST8SIA4, GNAQ, H3-3A, EXOSC7, PLK3, OAS3, SBF1, HS6ST1, RIMKLB, FBLIM1, UCK1, PITX1, IVNS1ABP, ARL14EPL, C15orf62, ALOX5AP, RAB1B, DDX28, GSDMB, DDOST, CLDN4, DNAJC15, RIC1, PILRB, ITSN2, SIRT7, ZNFX1, MGAM, MGST1, FLNB, ATF1, PRSS8, CYP51A1, SLC9A3, LSS, BEX2, TMPRSS2, TAF4B, ITCH, EBP, SORL1, NR2C2AP, HNRNPH1, HES1, SPINT1, IRX3, CLCA2, ACAD8, IRF1, ASPG, ERCC6L2, RAP2A, ANXA1, AVPI1, EFHD2, MSMO1, VCP, OAF, RPS6, TNNI2, TMEM54, B3GNT5, DHRSX, ARPC2, TP53INP2, PTTG1IP, GAS7, AKAP12, KIF1C, LGALS3, ARL6IP6, POLR2J3, ZMAT5, THBS1, HLA-B, TNIP2, SDF4, MAP7D1, GLUL, SLC30A4-AS1, AHNAK2, UBAP1, ZFAND6, MYO1E, ECM1, TRAFD1, AIMP2, HSPBAP1, RPS18, CYFIP1, FAM3B, SYNGR2, FAM120AOS, IFI44L, CNN2, HBA2, LYNX1-SLURP2, KRT6B, PGK1, TACC1, RRM2B, NAV2, IFITM1, ZNF438, ARSG, CYP2A13, BDKRB2, PARD3, ANPEP, CKB, P3H2, NFKB1, S100A4, PGAM1, LAPTM4B, SRP14, TRIB2, KRT18, DENND4A, TMBIM1, CXCL2, SLC7A1, NFIL3, TUBB6, GCOM1, FCHSD1, MAP3K6, SP100, SLPI, RBM42, PELI2, SERTAD2, IGFBP6, ALOX12B, CXCL11, ABCA1, ACTN4, TRIB3, SNTB1, KMT2C, ZNF185, ESCO1, AKAP9, TFPI2, OAS2, SGMS2, PIGR, H4C8, PGLYRP3, MNT, SLC38A1, JUP, G3BP2, FXYD5, NRIP3, FGFR1, PPRC1, GOSR1

Column: jciinsight-6-152288-s100.xlsx-epithelial_CvF-Supplemental_File_4_Balanced_Group_Differential_Expression_with_Gene_Ontology
Caption: Supplemental data set 4
Genes (1417): WTIP, SLC35G2, SERPINB5, PSMB4, MBP, SLC25A28, MIER3, TIAM1, TMEM87B, FAM177A1, ARHGEF28, FDX1, GNA15, MTHFD2, ST6GAL1, BSDC1, PRDM4, AFG3L2, TACSTD2, TNNI2, DDX5, HOMER1, FLNC, MYO5C, TIPE1, SIX3, UQCRC2, ARPP19, IRAK3, FAM222A, PIM1, SRI, CSTB, FOXG1, MAP2K2, CELSR1, CCDC47, ARFIP1, PPIB, TNIP1, RCN1, LVRN, PABPC4, KCTD1, ECM1, MCTP1, CAMK2N1, BASP1, DRAM1, WWTR1, FAH, NHERF1, PITX1, IGFBP2, ZBTB21, BBC3, ATP1A1, EPB41L4A, FBLN2, KLK12, BIRC2, SOX4, ARL14EPL, SNX9, ZNF117, RRAS2, LIMK2, HMGCR, HS3ST2, CPM, B2M, APOL1, CXCL1, HSPA6, USP1, AGTRAP, RPS4Y1, CXCL11, RPN1, MAP3K8, PTPRG, XRN1, STAT1, TBK1, TGM1, CDC50B, FPGS, SGTA, DGKE, SNU13, HIGD1A, ARHGAP29, CCDC74A, IL36A, GATA6, EMP1, RNF223, NRIP1, FJX1, MAP3K19, RTN4, ECE1, CFD, CCK, NMI, PAX6, DYNLT3, GBE1, BTN3A1, BEX2, SPRR2F, MTDH, RAB27A, ERGIC2, CFAP206, DNAJC15, PCMT1, AKT1, OAF, KLK5, CRELD2, TTC9, MICAL3, ELF1, RCC1L, RHCG, DUSP16, SYBU, ZW10, CMPK1, H2AZ1, EYA1, DHCR7, DDX19B, TNFSF13, GLCCI1, SEC63, KCNS3, PPFIBP2, CAPZB, WDR31, ARF4, TUBGCP3, NUAK1, SH3BGRL2, MOB1A, TUBB2A, UTP6, TPD52, SPMIP6, XAF1, PLPP3, LY6D, AKR1A1, USO1, TSPAN18, SPTSSA, BAMBI, PIK3R3, C1S, SLC49A4, STARD5, CUEDC1, PDCD6, HERPUD1, IL32, S100A10, ALOX12B, PPP1CB, FASN, CFAP45, UGDH, GJB3, NXN, RETSAT, LYPD3, ARHGEF37, SERBP1, DNAJB9, PMM2, CLU, ZNF652, NMU, ASCC3, CREB3L2, BST2, CLOCK, IFITM3, TSPAN15, FYCO1, ANXA1, KLK7, SREBF2, ZDHHC13, APMAP, SECTM1, SLC25A23, TWSG1, CTNNB1, AP1AR, LCE3D, RHOB, KPNA7, MLKL, PPTC7, PSMB10, CD109, ZNF416, SLC10A6, SPRR3, CCDC88C, CBR1, UQCC1, PRKCI, POC1B-GALNT4, AGFG1, BACH1, SLC4A11, SETX, PSMB8, PDIA3, EGR1, PCDHGC3, CDK6, SLC39A6, WASL, MYC, SLC9A2, GBP2, UGCG, SH3RF2, EXPH5, CTSD, TMEM45B, ZFYVE19, TAF4B, PSME2, LMNA, ADGRG6, CST3, ARMC3, SPINT1, IRS2, EGFR, CDR2, GTF2F2, MAGED2, TANK, SAMD9L, CYSRT1, IMMT, NT5C3A, TRAF1, HEXA, TNNC2, NCF2, RCAN1, CNST, KLK11, IFIT1, TAOK1, SPAG17, RNF168, SGMS2, QSOX1, HLA-F, JAGN1, COPS8, DLG5, CMYA5, CXCL16, GPI, CRACR2B, CAVIN2, STK17B, AP1G2, KLK6, IER3, CLDN1, MAGT1, SLC41A2, HM13, MS4A8, ACSS2, NUDT9, TSPAN6, CPD, PPIL1, ANKRD10, ABCC1, CYP51A1, KRT23, NME7, SPTLC2, IFITM1, SEC23IP, CEBPG, NECTIN1, IER5L, BLOC1S2, TFPI2, FZD8, IFFO2, ZMPSTE24, WARS1, TMPRSS2, XPNPEP3, BCKDHA, FUT6, MT-CO1, PRKCD, OCIAD2, RAB27B, IFI44, SPART, MX2, CTSC, POLR2M, LAMB2, TMPRSS11B, FEM1C, KLK13, SEC61A1, ZNF276, VAMP5, ACTB, TMEM106B, DMKN, CD74, MBIP, IFIT3, PSMA1, B4GALT4, BUB3, HINT3, STEAP4, PODXL, DLD, CBLC, CD55, SLC30A4-AS1, SLPI, LGALS3, SLC17A5, ARHGEF7, ATP6V1C2, NXT1, SMAD7, DNM1L, PCDHGA1, ATP6V0A4, CMAS, YIF1A, LDLR, RNF213, SOCS2, PLIN3, CNFN, DMRTA2, RAB31, TUBA1C, SORT1, ANPEP, MECOM, PALLD, TRIP10, RAVER2, FNTB, BIRC6, EEF2, SLC6A14, BICD1, PRELID3B, MRPS16, PPIF, PSMA3, FAM216B, SLU7, BTN3A2, DDX52, APOL2, ODAD4, CBLN3, CLDN3, C12orf75, EML1, PVR, ZNF813, FBXO38, TXNDC5, HACL1, HBEGF, KDELR2, ASAP3, MID1, PTPN2, FBXO32, SYTL5, CTSL, TRIM29, AKAP12, PRNP, POLR2A, SLC35F5, TEKT1, RAB37, PLPP1, IMPA2, MEF2A, KRT15, SMC5, USP14, LRRIQ1, NCOA7, FBXW11, MED13, MT-ATP8, COMMD10, AXIN1, MPZL2, SERPINE2, HBB, ERMP1, GK5, EPS8, PTS, ETV7, LY6E, HLA-DRB1, SPRY2, ITPRID2, SQLE, ANO1, EFEMP1, SLC7A11, GALNT5, SGPP2, RBKS, CALB1, ASS1, TGFBR2, LBH, CYP2F1, GALNT4, DOP1A, TXN, MUC21, CTBP2, CHD1, RAB1B, SPRR2D, CIMIP1, CD36, PARD3, EIF4A2, WSB1, NEDD4, PIGR, RIOK3, LPCAT4, ABCA12, B4GALNT3, TYMP, PON2, PDCD4, LAPTM4A, HLA-DRA, POMZP3, EPB41L1, LRRC59, COMMD3, GSDME, KYNU, VCL, KDSR, GALNT2, TLE1, UTP23, TEX10, ANXA4, LRP11, CALM2, NAGA, GPR153, SPRR2G, NEK7, FBXO34, ICA1, ALDH3A1, PLEKHA4, RIMKLB, NBEAL2, B3GNT5, CHML, TMTC1, LACTB2, RTP4, U2SURP, TMX1, JMY, HLA-C, ING3, RFK, CHMP2B, BACE2, PTGS2, TPST2, DIMT1, TINCR, CFAP43, NEURL1B, COX10, SPNS2, GPD2, HSP90AA1, SLC9A1, FTH1, C11orf96, UBTD2, RAB11FIP1, GIGYF2, ITGAV, THRB, SEMA3B, PTER, DSG3, NR3C2, GJA1, LY6K, PPM1K, HDAC9, KLHL20, SLC19A2, NRIP3, RIPK2, MX1, TPI1, PHLDA2, CLDN4, NAGK, SP8, RBM28, HLA-B, HSP90AB1, PSMD14, RGL2, COBL, STX10, PSME1, H2AJ, PYGB, CLMN, KMT2C, OAS2, GNG4, IKZF2, SLC4A7, TRAK1, EIF2S1, SERPINB4, SVIL, ZNF674, NSUN6, CLTRN, ACVR1, IL19, SLC6A9, NOTCH1, SINHCAF, CIB1, OAZ1, DNAH6, PDLIM1, SREK1, INTS6L, UAP1, PLK3, TIPARP, TADA1, DIO3, CPA4, CXCL6, DSEL, TNFSF12-TNFSF13, INSIG1, ZNRF1, TUBG2, RALGPS2, H1-0, URB1, CLCN5, TCF7L2, A2ML1, MXD1, MACROH2A1, ACSL5, CSNK1E, LPIN1, SDR42E1, ATP5MC3, GSTK1, VPS54, TRA2A, ZNHIT6, CPEB2, ANKRD22, ESCO1, PFKP, CLIC1, H1-2, RAP2B, UNC5B, RIOX2, TVP23B, NDUFB11, ZFY, RPL7L1, ASNS, SYAP1, FABP5, PSMD9, EYA4, CPNE8, TRIM25, ANXA11, FAM81B, KCTD9, DUSP5, MTHFD1L, HTR3A, BTAF1, EBP, ZBTB2, MTERF3, IRAK1, UBXN10, KDM7A, CMPK2, EIF5A, CLIC5, PRKAA1, HLA-E, ME1, HK2, FXYD3, IPO7, ZDHHC17, BATF2, WIPI1, OAT, WDR75, DNAAF11, MICAL2, CD81, EHD1, SEMA3C, PCDHGA2, ERICH3, WDR49, GULP1, SGPP1, RNASE1, ETS1, LARP1B, PARP9, WDFY1, ACER3, ATP2A2, PADI1, MICAL1, OTUD1, UPK1B, PRDX4, BRD2, HNRNPH3, NCOR2, DDIT3, PDZD8, TSPAN13, TPST1, SFN, EWSR1, GRHPR, SRSF2, PDZD2, STK38L, GOLM2, CFH, FUS, MMADHC, JOSD1, ACTG1, KRT16, SRSF10, CALML3, HIF1A, OSTC, HMGCS1, SPG11, HYAL1, UBE2L6, RYR3, ALDH3B2, DAPK1, TOE1, FBXO28, CFAP58, FGFR1, MMP13, SPRR1B, ATP1B3, CCDC80, MT1G, ALG8, VEGFA, HSPA1A, CHI3L1, MYOF, LGALS3BP, NEK6, MGAT2, RPL10A, NQO1, RAI1, KDM5D, HNRNPDL, RNF144B, PSMA5, INO80, KRT13, SMC4, SUPV3L1, ARL4C, KLK10, CLN6, AARS1, CARD10, MINDY2, ACTN4, KRT6B, CD24, EEA1, TRIB3, GCNT3, GPR137B, PAG1, SHISA5, STAU2, ISL1, NUS1, EPRS1, SORL1, SLC38A1, SELENOT, TAP1, SLC25A32, RNF152, PLK1, IRF9, CIMAP3, GTPBP2, RARRES2, ACADM, OCLN, POLR1H, CARD19, VILL, IGFBP3, SYTL4, SLC30A9, PARP14, TCF20, IGF1R, LACC1, CHD2, CYP3A5, SLC44A2, PRICKLE1, TCIM, MYL6, MAB21L4, REL, MESD, USP9Y, PELI2, ARID5B, FSTL1, ASAP2, SC5D, HNRNPA1, SPAG1, PBDC1, GTF3C5, UBE2Z, PHF23, RANGAP1, FAT1, CDKN1B, TRIM38, TMCC3, UBA6, FRG1, SMG1, ATL3, TNPO1, CYP2B6, PAM, WWC1, CDC42BPA, ERV3-1, SYT8, NR3C1, ALDH1A3, GSDMB, H2AC25, STAT3, C6orf132, GNL3L, LGALSL, CYP4F3, LRRN1, PI4K2B, UBE2D3, JPH1, ILF2, SCEL, PCNA, CSRP1, EML2, TMEM229B, NRARP, UTY, SAR1B, SUN1, KLK8, MYEOV, MFSD1, ATAT1, DDX60, FAM135A, TAX1BP1, MAL, DIPK2A, ARPIN-AP3S2, NUDT3, CFAP90, EDN2, TMEM190, GBP5, VGLL3, ZBBX, RPRD1A, PPL, SNRNP25, CXCL9, BCAS2, SNX5, DHX15, ENDOD1, HOMER2, ZMYM5, CSNK1A1, RNF150, ARL6IP6, MOB4, ADGRE5, GPD1L, CEACAM5, SERPINB7, ODC1, PSENEN, AQP9, SLC23A2, COMP, NPM1, CAPSL, TMEM62, WTAP, SEL1L3, TP53I3, CCDC85C, C5orf24, PHLDA1, VMO1, HOATZ, ERBIN, ALPL, GSDMC, TGIF1, GADD45A, AHCY, GSR, HERC6, MT-ND4L, CLIC4, EEF1A1, CD9, PLA2G4C, UNC13B, KRT10, ANXA9, GOLGA4, B3GNT2, CABLES1, KLHL2, GOLIM4, IFI27, RANBP17, KRT6A, RAPGEFL1, CD47, PSCA, EIF5, ADSS2, ARFGAP3, MSMO1, CBX6, NAT10, KRT24, ABCC3, SPINK1, AKR1C2, SERPINB8, NFAT5, MUC5AC, TTC39B, MICU2, PCDH20, PLCH2, GOLM1, DSE, GALNT12, ATP6V0E1, NQO2, HLA-A, EID3, DNMBP, ZFYVE9, PLSCR4, TLK1, GRTP1, EGR3, CLEC2D, SOD2, SPRR2A, HSPH1, RND3, NME2, IFI6, EMC9, ZNF547, MAN1A1, HBA2, SNX18, GHITM, ZC3H12C, PPP2CA, AMPD3, IVNS1ABP, SPECC1, RWDD4, CAPN1, PTPN13, RPL18, DSC3, SCAND1, PAQR7, PTN, DNALI1, SLC1A5, ZMYND10, GNAI1, ACADVL, EEIG2, LRRC8D, PLAA, ABHD2, AQP3, PPBP, SLC16A7, ASPHD2, ABL2, HSPA13, ETF1, ZBTB10, C9orf152, ATP2B4, SOX9, PFKFB2, LRRC8E, PSMG1, TARS3, FAM89B, C6orf118, AKR1C1, RPS12, PGCKA1, FRMD4B, ENY2, KRT4, NUP50, AMD1, SPTBN1, SKAP2, MUC13, ANKRD17, RSAD2, PANK3, NFKB1, SGK1, PLAUR, CNGA1, CST6, GPX2, LAPTM4B, TFCP2L1, SERPINB3, ARRDC2, ITM2B, PRDX5, ALDH1A1, NME1-NME2, CCNI, GLS, RAB10, SOCS3, TKT, CFB, CRIP1, BIK, HNRNPAB, GPCPD1, EEF1E1, TMEM116, MREG, UQCRC1, DDX3Y, SET, ZNF75D, SPRR1A, SLC66A2, CHST2, STARD10, DDX1, LCN2, IDO1, DDX39A, PTPRU, CD44, EIF1AY, CNTNAP3, MET, SBSN, PRODH, PUS3, DGCR2, NLRC5, HCLS1, SLC3A2, DCAF8, SRRT, MOSMO, DNAJB1, UBL3, TAPBP, NSMCE3, RP1, NAB1, DPYD, ZNRF2, AHR, ZNF292, FHIP1B, CD274, TAP2, BPIFA1, PCK2, ESPL1, KAT5, ZNF395, LRG1, FAM229B, SERINC2, SYTL2, PARD3B, SLC2A12, RPS3, PTP4A1, CRISP3, SPDEF, ZNF365, NWD1, PKP1, CASP3, EGR4, SH3RF1, TBC1D1, AIM2, HENMT1, SRSF3, ZFAND5, IFIH1, ERAP1, SEC24A, C9orf85, CCNL1, LRRC8A, GCLM, TINAGL1, CC2D2A, MAP9, EIF2AK2, EPSTI1, NIBAN2, OASL, RNASET2, CDC42EP3, DENND4A, CASP1, ZNFX1, RHPN2, FERMT1, EIF4A1, EIF2AK3, DDI2, SRSF11, SLC25A25, SSR1, ORAI2, TRIAP1, TPRA1, FOS, DNAI7, HSPA8, SNTN, SPRY4, AGPAT2, PRSS27, API5, HSPA1B, CRLS1, COPS4, YES1, HPRT1, TRIM22, MBOAT2, SIM2, RPLP0, ACTN2, ARHGDIB, RIPK4, SRSF8, FGFBP1, ADPGK, YARS1, ECHDC1, PLPP5, FER1L6, PPA1, LETM2, IL36RN, MTHFR, EPB41L5, HYCC1, DHCR24, KLF4, XDH, PRKAA2, NUP88, ZFAND1, SLC20A1, AKIRIN1, MIA2, RSPH1, CIBAR2, LAP3, STAT5A, GTF2A1, ASRGL1, RBM5, GFPT1, CLXN, NMT2, XPOT, F3, PPRC1, REEP3, TRIM39, TPD52L1, ISG20, ST14, APOBEC3A, EDIL3, TMEM44, GAB1, XBP1, OAS1, HOPX, RPS6KA3, MAL2, FLNB, KRT78, GOSR1, RNF111, BTN2A2, SACK1E, TRA2B, HSD17B12, IFI35, PILRB, CLINT1, MPZL3, SLC7A5, LCOR, SASH1, ITPKA, TARS1, MMP12, ZNF451, NOTCH2, ZG16B, PNP, SERPINB9, PRRG4, SEMA3A, FBLIM1, SNX6, CEP126, TGM3, SP100, TRAFD1, CEBPB, CYP1B1, CCPG1, ELOB, DNAH5, PLAAT4, NOP2, ALG9, PLSCR1, H6PD, NADK, RAET1L, E2F2, ENPP4, LSM11, ECRG4, GPNMB, ATP5F1A, OSMR, EIF4A3, PYURF, GABARAP, SCAP, SAMD8, TRIM2, DIP2A, DSC2, GRAMD2B, TMPRSS13, FAN1, DDX21, GSN, IMPA1, FA2H, BDH1, CAPN14, CPPED1, IFI16, IFI44L, TCN1, SDAD1, CIART, SAMD4A, TPM4, DCTD, GCLC, LARP1, MIGA2, CDH1, SPSB3, PLAAT2, CAPS, LDHA, PRIMPOL, GCHFR, VANGL2, IL1RN, WDR26, HLA-DRB5, AHCYL2, CHPT1, DRC9, RAB38, GFM1, IFIT2, ME3, TM2D3, BMP3, PREP, RNF135, RABGGTB, NKX1-2, PNPLA8, HTATIP2, GFUS, SPAG6, ZNF689, CPNE1, RIGI, UPP1, RDH11, ALCAM, SPRR2E, GNAI3, HSPA9, SLC9B1, IGFBP7, RNF31, TUBB3, PLEKHH1, DDX60L, IRF1, MACC1, LRRFIP2, CDK5RAP1, COXFA4L3, IL36G, IARS1, ACOT9, JAG1, F2RL1, SLCO3A1, GBP1, PAEP, SLC44A1, EHMT2, GFOD2, SPSB2, MPP3, ABCG1, ST8SIA4, KIAA1586, AK2, SLFN5, AGFG2, ARL5B, GSTA2, SLC28A3, CA2, MAST4, CXCL10, SLC39A1, ZDHHC7, CYCS, SPINK6, KDM6B, DEFB1, TMC5, CLUH, PERP, IL18, IFIT5, GRAMD4, PAX9, RHEB, ROPN1L, MED21, FBXO8, KIAA0513, FUT2, PRSS23, EMC3, HNRNPA2B1, GALNT7, VPS35L, AGR2, MBOAT1, SEH1L, MPHOSPH6, PTPRK, SPATS2L, TXNL1, NUCLEOLIN, CAV2, EEF1AKMT4, SLCO2A1, PRSS8, GNPNAT1, NOLC1, CDHR3, CCSER2, CLDND1, TRIM11, LSS, SERPINB13, DNAH12, FCGBP, CCAR1, RPS18, PPDPF, ETS2, CYP4B1, SEC24D, MARCKS, STARD3NL, CACYBP, KCNJ18, ATXN2L, COX6B1, PITX2, GIPC1, SH3BP4, NUP58, ATP1B1, HNRNPH1, DST
